Source: Rummagene, which extracts columns of genes from supplementary tables. Genes are given as human symbols even where the study used another organism, and not in the table's order.

Genes (15): ALB, CASP3, EGF, EGFR, GAPDH, IL4, IL6, JUN, MAPK1, MMP9, PPARA, PTGS2, TNF, TP53, VEGFA
Column: ECAM2022-9037154.nxml--Gene_Symbols
Caption: 4°C store. The primers were designed by the software Primer Premier, as shown in **Table 2**  Q-PCR primer informationCASP3EGFREGFIL6TNFTP53JUNIL4MAPK1VEGFAMMP9ALBPPARAPTGS2GAPDH

Paper: PMC9536894
